Gene lists read by software from the paper's tables and supplementary files (Rummagene). Names were converted to human gene symbols, whatever the organism studied; row order is not kept.

Genes (7): C2, C3, C4A, C5, C6, C7, SLC25A5
Column: 41598_2024_Article_60435.nxml-Table_1-Unnamed_0; 41598_2024_Article_60435.nxml-Table_2-Gertzbein-Robbins_Scale; 41598_2024_Article_60435.nxml-Table_2-Unnamed_6; 41598_2024_Article_60435.nxml-Table_2-Unnamed_11

Paper: PMC11091198
